Paper: PMC10969801
Source: Rummagene, which extracts columns of genes from supplementary tables. Genes are given as human symbols even where the study used another organism, and not in the table's order.

Column: ijerph-21-00315.nxml-Table_1-Group_ID; ijerph-21-00315.nxml-Table_3-Group_ID; ijerph-21-00315.nxml-Table_4-Group_ID
Genes (6): BAG6, C6orf47, CLIC1, GPANK1, MSH5, PRB3
